Paper: PMC6920029
Gene lists read by software from the paper's tables and supplementary files (Rummagene). Names were converted to human gene symbols, whatever the organism studied; row order is not kept.

Column: aax2705_Tables_S1_to_S4.xlsx-Table_2-Unnamed_2
Caption: Table S1
Genes (43): ZMPSTE24, LUZP2, MFAP1, IDH2, RPL29, N4BP1, PPM1H, RANBP2, USP11, PREX1, DBNL, TMEM167A, STX16, NPEPL1, MAPK8IP1, ACAA2, NVL, RBM3, MYPN, SNW1, ME2, CNTNAP4, VAMP1, VKORC1L1, IVD, NIPSNAP2, MRPL15, SORBS2, CLPX, SS18L1, IFT74, RBM42, SPON1, RAB11B, MDK, ATAT1, CAMK4, DXO, SH3BGRL3, MRPS16, TERF2IP, GYG1, WDFY1

Column: aax2705_Tables_S1_to_S4.xlsx-Table_3-Unnamed_2
Caption: Table S1
Genes (32): DYNLT1, DCTN2, KIF5C, DCTN1, KLC2, DYNC2H1, DCTN4, KIF1A, DYNLL2, KIF21B, DYNLL1, KIF5A, KIF5B, DYNC1H1, DYNC1I2, DYNC1LI2, DCTN3, DCTN5, KIF2A, KLC4, DYNC1LI1, KIF3B, DYNC1I1, DNAH6, DYNLRB1, DCTN6, KLC1, KIF3A, KIF1B, KIFAP3, KIF21A, KIF3C

Column: aax2705_Tables_S1_to_S4.xlsx-Table_4-Unnamed_2
Caption: Table S1
Genes (16): PGK1, ENO3, ENO1, ALDOA, PFKM, ALDOC, HK1, TPI1, LDHB, PGM1, GPI, LDHA, PFKL, PGAM1, ENO2, GAPDH
